Paper: PMC9636429 (part 1 of 5)
Source: Rummagene, which extracts columns of genes from supplementary tables. Genes are given as human symbols even where the study used another organism, and not in the table's order.

Column: mmc2.xlsx-Male_vs_Female_E2_5-Table_S1_Significant_DEGs_identified_by_direct_comparison_between_the_male_and_female_PGCs_of_chickens_at_E2_5_E6_and_E8
Caption: Supplementary data 2
Genes (269): PIK3R1 LIFR NPR3 DTWD2 ELP1 ATG10 HAUS6 ZBTB35 DDX4 MT-CYB IDNK GLTP PLPP1 LSM8 BTF3 LMAN1L MSN ITGA2 RIC1 ACP1 TMEM131 PTCH1 ATG12 ENTREP1 LYRM7 ISCA1 CAAP1 DCP2 DPYSL3 SKP2 ABHD17B MT-CO1 MCFD2 SEMA6A TEDC1 TMED7 CDC42SE2 MAN2A1 CFC1 MEA1 NDUFB8 UBAP2 POLR2L PPP4R2 ARB2A MRPS30 WDR36 OSTF1 DCAF12L2 C9orf85 DMXL1 CEP120 SNCAIP IQGAP2 SNX24 MED18 SFRP2 CLDN1 SERINC5 TUT7 DCTN3 YPEL5 HINT2 CWC27 INIP NSA2 PGGT1B NDUFB2 NAA35 NET1 SRFBP1 RPP25L GNG10 LIN7C POLK NUP155 PUM3 ZFAND5 ZNF462 SKIC3 SF3B5 PIP5K1B SUB1 IPO11 COX7C RNF170 PHAX MTREX GSTM3 SECISBP2 CPLANE1 PPWD1 B4GALT1 MRPS18C TRAPPC13 MYLK RPS6 SPTLC1 RPS23 RNF20 PPIP5K2 TMEM267 FASN MAST4 MRPS27 CLTA FANCC LAMB1 CARNMT1 XPA ALDH7A1 STOML2 RPL37 TTC39A IL6ST SLC6A2 TJP2 CETN3 ARHGEF39 PRTG PDCD4 GKAP1 WDR70 DMRT1 NDUFAF2 IDUA CDC37L1 MT-CO3 ERCC6L2 RAD1 RPL17 KANK1 MT-ATP6 ATP5ME SIGMAR1 CENPH GRHPR TMEM175 MT-ND5 CENPK NARS1 TBCA MRPL17 CCDC171 SMC5 R3HDM1 POFUT3 PELO SSBP1 ERCC8 SLF1 SH3GLB1 VCAN TSTD2 TNFAIP8 GADD45G RIMOC1 NFIL3 YTHDC2 TDRD7 HABP4 LURAP1L F2RL1 FECH UBE2R2 ELOVL5 NXNL2 CAMK4 SYT11 BRIX1 TMEM167A H3-5 MOCS2 DNAJA1 PTCD2 PIGBOS1 HSDL2 KGD4 MT-ND3 VPS13A UTP15 KIF2A MPDZ FAM169A PALM2AKAP2 SMIM15 GLDC FXN MBLAC2 RNF38 QNG1 COMMD10 UQCRB SREK1IP1 DYM NFIB DHX29 AP3S1 CCNH LY6E SMARCA2 WDR41 GABARAPL1 ZNF644 STARD4 RAD23B ENHO FAM174A TMEM171 NDUFC2 NCBP1 ACAA2 BMS1 RASEF DHFR EMB RGP1 SRP19 PSIP1 TPM2 NREP RMI1 NANS PAIP1 CNTLN DAZL RCL1 HOOK3 MARCHF3 PLAA DAZAP1 HMGCR RIOK2 AK6 FABP7 UHRF2 APTX TMEM35B IFT74 SLC30A5 BRD10 RBM34 NDUFS4 VCP PIN4 TLN1 GHITM CCDC125 HAUS1 REEP5 SMU1 ANKRA2 TMOD1 FOCAD TARS1 PAM NUDT2 FBN2 IER3IP1 GRAMD2B MRPL50 PPIC SSBP2 POLR1E HSPA2 GBA2 BDP1 MAEA XRCC4

Column: mmc2.xlsx-Male_vs_Female_E6-Table_S1_Significant_DEGs_identified_by_direct_comparison_between_the_male_and_female_PGCs_of_chickens_at_E2_5_E6_and_E8
Caption: Supplementary data 2
Genes (1412): KPNB1 TMEM167A CHRNA4 RASGRF2 DCXR SKIC2 MCM3 SKIC3 GNB4 CCNI EYA3 LNPEP SRSF10 MEAF6 MCM5 YPEL5 MRPL17 NUCKS1 RTTN DLX5 RABGAP1 UBQLN4 EGLN3 PTGER4 NKAIN3 PPP2R2D PARK7 CDCA7L MSH3 MBP TOMM22 PCDH19 SAR1B ALDH7A1 ANXA2 DLD COMMD9 PRTG NSF RSRP1 MOXD1 RAD17 TPP1 POLR3B UQCRC2 MDFIC CACNG3 PRUNE2 CHST6 LURAP1L TERB1 ID1 F2RL1 EXOC4 SLC23A2 ACOT12 FOCAD NCAPG2 GOLM1 SIGMAR1 DGKQ RBM46 PALS1 YIPF4 SSR3 RAE1 RRAGB MAN2A1 XPO1 PRRC1 EFNB1 SNX2 AP3B1 ANO5 VDAC2 CERS6 EIF1AX NSA2 GINM1 RAB15 UBLCP1 MEAK7 KIF27 BCL11A ESD PIGBOS1 DNMT3B KIF16B DHX29 STIM2 IRF6 SLC25A43 LMBRD2 SLF1 MGME1 TUBA1A CPNE3 ATP6V1B2 TAF1C NECTIN3 MCCC2 FGF10 CD164 YES1 STARD4 NREP MOGAT1 AP2M1 TBL1XR1 ARL8B ENDOG SGK1 RAD21 ENTREP1 MRPS14 AP1M1 CTNNB1 RHOU RAD51 MBLAC2 AP1S2 KANK1 STK38L MPP1 TFAP2C PAICS SEMA4D MED18 MTSS2 SLC47A1 TMEM165 ZFAND3 SRRM1 ATP5MJ BCAP31 MDM2 ACADSB NAA35 NOC4L SUCLG2 CLGN KAT7 HOMER2 COMMD7 PRKCA BNIP3L ADD1 KIF11 BBS5 RAB3IL1 POLA1 PPP1R3B EPB41L5 CHCHD3 SPTSSB CREB3 ARSK PTCH1 CCDC43 PRSS12 FSTL4 RASSF9 VPS16 MARCKSL1 CDC42SE2 ACO1 FANCC MCM2 KIF20A NOTO PCCB CKAP2 SZT2 MYL4 PDSS1 SH3GLB1 TSPAN13 LMBR1 BLM ZDHHC21 UHRF2 PRIM2 ACAA2 SUCO PFDN5 HELLS HLF COA5 WDR3 DNAJC5 HSD17B4 HOOK3 GLS2 TMOD1 SYNE2 BCLAF1 RASAL2 SLC25A25 GNAI3 CPE STK3 XPA KIF26A ELOVL7 CEP120 VPS39 MORC4 CHIC2 MSANTD1 RCBTB1 DCAF13 DRD4 HMGB1 S1PR3 MED21 ESCO2 GSDME SETX RAB11B OARD1 SLC25A13 LTA4H RAX NUP107 NT5C2 H1-10 BUB1 SARNP EZH2 CHSY3 CTNNA3 LMAN1L RUNX1T1 IPO9 SUPT5H LAMB1 DAZAP1 LAMTOR5 FASN KGD4 PIK3C3 MARK3 RIPK2 MAPK4 UTP15 PANK4 PRKAA1 SNX30 JAGN1 VCAN LFNG WDR36 CLVS2 COPA LITAF NCAPG FGF12 NENF REEP3 CGNL1 CARNMT1 ARL4C VBP1 B3GNT2 KLHL9 PSEN1 TRA2B LGMN EIF4G3 COPS8 TRIM23 CORO1C TXLNG SEMA3F SLC38A2 FBLN2 CDCA3 SLC34A2 HSF2BP PALM2AKAP2 TMEM259 GABPB2 DNAJC1 BHLHE22 MRPS27 WRNIP1 SOX21 COPE SALL1 UBE2W ESCO1 BLOC1S6 ABHD17B SORD SLC2A14 TLE4 COL4A2 UROS USPL1 TMEM59 FKBP14 CSE1L C9orf85 HERC2 MFSD11 MCM4 GCHFR TMEM60 INIP API5 YTHDC2 TOMM7 QNG1 LIPA C17orf75 USP7 EIF4G1 ATP5ME SGK3 ARIH1 CAST YAF2 SLC39A3 RMI1 TRAP1 VPS35L INPP5K GCNT1 ORAI1 RAB34 TXN ZYX ABCC1 PRELID3B FAM174A XPC NUP43 SLC6A6 EIF3A RUVBL1 GNB1 CAB39 NTPCR SLC30A5 CD200 PRELID1 COMMD3 HMGN1 C9orf72 SCP2 MACIR BARD1 SPTSSA DUT PGGT1B FGD5 GATA2 NAV3 SLC44A1 TPM2 SPAG9 DMXL1 FBXW11 REV1 TMOD2 TRMT1L MT-ND4L PLSCR1 BRIX1 RPA1 CAMK4 JAK2 RBFOX2 RFC3 TUBA3E CA10 ARPC5 ARL15 PCGF6 ECPAS FRZB RASEF GMPS SRPK1 CSTB CFAP20 GNAQ PAWR FAR1 ABCB8 SFT2D1 WDR91 CHTF8 MARCHF3 SNCA TWF1 PIN4 ATP6AP1 ACTN2 CTPS1 EIF4H CCNE2 GTSE1 BICD2 LEPROTL1 ARRDC3 PSMF1 IL6ST SINHCAF TMEM200A INSYN2A BRD7 BORCS7 GLCCI1 BLOC1S4 CLNS1A RLN3 TMEM68 RRM1 ADAMTS12 ENC1 CHST9 HEXB DCAF12L2 CASP2 LAMP1 TMEM175 CHD7 LYSMD3 HYCC1 RTN1 LAPTM4A CCNJ FN1 TIMM44 GNS ST3GAL1 FAM171B CCDC125 MYLIP VDAC1 ASB3 ZCCHC10 UBAP1 CHMP4B DEK SNCAIP RIOK2 HNRNPD SYTL5 PHF13 WDHD1 BRD10 SIPA1L1 CDC37L1 SOX3 MRPS26 TXNDC17 LMO1 SMC2 RRAGC EPB41 AIDA MLLT3 RSL1D1 IL1RAPL2 CAAP1 LTN1 SSRP1 GNG2 NRDC UNC50 ATP6V0B DNAI1 FXN RNF38 DCDC2 ZFAND5 FUT9 BZW2 SLC30A4 FNBP1L CCPG1 FABP7 KIF15 PDGFA RDH10 KIF2A IPO11 MT-ND2 SDHC PTP4A1 ITM2B RUNX2 LSM14A CACNA1G PCBD1 FBXO5 PPFIBP1 SEC11C ANAPC1 STOM NDUFS4 ADAMTS9 DNAJB6 DNAAF4 ANKH MSX1 HCCS TICRR SUSD1 UBE2J1 FBXO9 AP3M2 CDK7 NFKBIA EDARADD IARS2 CTHRC1 FAM237A CDX2 ARPC2 SLC25A36 WEE1 SEMA6A TRABD2A KLF10 CLTC CCDC6 PLPP1 CDO1 SRSF1 ASS1 ZMYND19 MYF6 TBCA GDI1 MYLK LAMTOR2 PWWP2A CADM1 FMN1 SMARCD2 SF3B5 MCM6 NTS MCMBP DPM1 TMEM158 RHEB CDH20 SLC38A9 DSP NME2 ERMN FBP1 NLN DMRT1 ATOH8 ALCAM CNOT1 TGFBR1 MTREX TRIM24 RNF5 MOB1B TEN1 GLTP CENPK AP2A2 TUT7 GRAMD2B MIMS1 RER1 IQGAP2 NNT PRXL2C SIX3 SHLD3 ANAPC13 ANO3 YWHAZ KIAA0232 SMU1 ZAR1L TMEM123 ANKRA2 NECAP1 SNN RNPEP SCNN1A PSMD2 SFR1 ECI1 CENPF ACTR3 PTCD2 NEK9 COL4A1 SYT11 WASHC2C NCS1 DNAJC7 KIAA0930 PRKCI PLOD2 DHRS3 VWC2 PAM DYNLT3 SRPRA TSSC4 GABARAPL1 ATG12 ARPP19 GATAD2A EVC CD47 DDX47 PSIP1 HDHD2 GRHPR VPS35 IGSF21 SUCLA2 RICTOR ACTR10 CHCHD10 MRPL14 CCDC88A TNFAIP8 ERBIN IFT74 ELAVL2 EIF3G PIAS2 SDCBP FABP5 CIAO2B PRPF40A RPS6 ALG5 EIF5 HSPA4 SPCS3 POLR2B KBTBD8 TTC39B ARL5B CDH2 FAM168B GID8 KXD1 TRIM37 TRIAP1 PLK2 CYP1B1 TNPO1 TPGS2 GTPBP1 PRPF19 TLN1 LHFPL5 ETNK1 ATP2A2 VPS13C PIGF TMC7 CDC6 CXCR4 ELAVL4 EFTUD2 BATF3 TMEM87A HABP4 RCN2 MDN1 SPATA2 MRPL22 RAD1 ROCK1 POF1B MYT1 SOX11 PHAX DCPH1 COPB2 ROR2 SECISBP2 LY6E PSMC3IP SIRT5 CLTCL1 NMRK2 FAM3C SVIL SMIM15 CEP15 ETV5 COX7A2L FAM133B CIAO2A CNTLN HHEX PEBP1 MSH6 CCND3 SMARCA5 ADA MT-ND3 GPI COMMD2 COQ9 IDNK PLEKHA3 NELFCD RUFY3 PLAA RAP1B MED1 RMDN1 PDIA3 TTC27 ERCC8 MT-ND5 H3-3B COX16 DDX4 DUSP6 SCAMP1 TMEM171 E2F1 WDR45B BAG3 TSTD2 LRRN1 RPL6 F2R MT-CO3 ATG10 BTBD3 MTERF3 CLTA AP3S1 PSME3 SEC61A1 ATIC HMGCR CBLN2 COL3A1 PTRH2 ACSL1 GBA2 CCNYL1 EIF3J PCSK5 DLL1 HP1BP3 TTLL12 PRDM8 SLIT2 SMIM19 RAD23B TMEM263 SASS6 NDNF EML3 MAPK1IP1L HAUS1 PDE10A TOP1MT SUB1 IPO7 CDC7 DHX15 SYT1 NR1H3 SSR2 MYG1 SLC6A2 FEM1C MIER1 FGF8 LRRC8B TP63 TMEM248 TKT NPY2R MAST4 TNNC1 OSTF1 IRS4 CST3 CYB5R2 POLE LARP7 BBOX1 HAUS6 NVL USP1 NFYC CDH18 MYL3 PRPF8 NHP2 ERCC6L2 EPDR1 IPO5 IGF2BP3 ELP1 NEFM MARVELD2 RGS7BP CLCN6 ARFGAP1 UBE2E2 ZCCHC7 RFC5 EPHA3 MRPS34 NADK2 TTC33 PSTK NUP205 NFIL3 WDR41 IMPA1 BABAM2 BTF3 ARHGEF9 SERBP1 ZC3H15 VPS8 POLR2E CTBP1 STRADA MAN1A1 AMACR RNF11 COG6 FN3KRP NAP1L1 DNAJC3 ZNF704 IER3IP1 ALDH1A2 DDX3X BBX CENPS LPAR2 PPIC HECW1 TRIM71 PAFAH1B2 SPC25 RPL17 GART GOLT1B PMEPA1 PPP3R1 SLC24A2 AK6 GPC4 PUM3 PDIA4 HTRA1 FBXL3 FIRRM MRPL33 SLC10A7 TOMM6 KALRN EXD1 CWC27 TARS3 ADCYAP1R1 TMEM267 HPF1 GTF3C3 MOCS2 RNF20 EXOSC10 PIP5K1B USP28 GEMIN8 OSTC B3GNT5 SCAF11 FOXN2 NMI EMC7 PHETA1 GIT1 PUM1 PPIB NUDT2 LRP12 MPZL2 JMJD1C PI4K2B UBAP2 CCDC186 GABPA PELO MRPS28 RPP25L STOML2 AHSA1 SLC52A3 FST UCHL1 RAB24 AKR7L SH2D6 LCLAT1 EIF2AK3 PCM1 NTNG1 RPP30 U2AF1 ITGB5 MRPL43 RRM2 SYAP1 EMC1 HYKK BRD1 CKMT1B RIF1 VPS13A PIK3R1 FSTL1 EXOC5 CCDC112 ARF1 SMCO4 SPTAN1 PPP4R3B AFDN DIPK1B NUP155 THOP1 DOCK2 CROT JMY EFNB2 LYRM7 SLC16A3 RBM39 PLCL1 VMA21 MDH2 FAM169A ADAM17 WDR5B MT-CO1 DYNC1H1 ZNF518A SNX4 EPHA7 FDFT1 PSMB1 SRFBP1 PRRC2C FKTN ZBTB35 PGRMC2 ZDHHC3 JADE2 POMP TMEM18 DHFR DDX51 KIF5C SBNO1 NAA20 ABCA1 CCT8 PLAC8L1 KLHL12 TBC1D14 UNC13B CLN6 ELMO2 BRCA1 TMEM35A PDK1 RDX TGIF1 EIF4G2 PDHB B3GNT4 COTL1 MTAP TCF12 PPIP5K2 KCNK5 TTK POLR3A MT-CO2 TRAPPC13 GINS1 RET RCL1 FIBIN ARHGAP8 DNAH10 NIPAL1 YIPF3 PPWD1 CCDC171 UPF1 TMED7 TJP2 PPP1CC PLIN2 DGUOK PTCD3 UQCRQ PDHA2 AP1S3 THOC5 KCNK12 LARS1 SREK1IP1 TSPAN6 COQ8A CPNE1 C5orf34 TDRD7 DNAJB4 NARS1 ORC1 SLC12A2 HINT2 WASHC3 PDZD2 SNAP23 SNRPC JPH1 GOLIM4 MT-CYB STMP1 EIF3H MAPK3 MT3 RAB3GAP2 CCNK TXNRD3 SDF2 NCBP1 SERPINI1 EP400 RPL18A RAB18 CDV3 TDRD15 SGTB LIN28B DHX38 TXNL4A ZNF462 ARHGEF39 ALG12 H2AZ1 ADAMTS6 PLEKHA5 GLDC ARF4 DHRS7 LDAH RIMOC1 TCERG1 RNASEH2B PNISR CTSV AK3 GRIN2B SMC4 FNTA TSPAN18 NXNL2 ODC1 DTWD2 CERT1 HIF1A TESC LAMP2 FAM162A MPDZ DUSP7 DLX2 MT-ND4 ZFHX3 B4GALT1 EMC3 EOMES IGF1R SRSF2 DNAJA1 HSPD1 TFRC GSTT1 PRDX4 ZMPSTE24 UBE2N C1orf21 GJA1 CTXN2 STAT5A CSNK2A2 PLCXD3 SNX24 CIRSR FGF13 EPCAM ARHGAP11B KLF6 IARS1 POLR1D HORMAD1 RPL37 CRIPT PPDPF MRE11 HES4 FER ISCA1 PTGR1 ERMP1 GNG10 THBS4 GRB2 PAK1 CUL4A FBXL2 NDRG3 MSL3 PTBP3 ME1 CRYM GRIN3A APTX NET1 REEP5 MRPS21 ARL2BP WDR70 PCNA GIGYF2 HMG20A SYTL1 CFC1 ZNG1A SKI NFASC SPTLC1 GET1 HNRNPA3 TENT2 POP5 MIDEAS SBDS PTPA ZDHHC9 TMEM132C DERL2 GRTP1 HSPA2 SLC25A20 BDP1 HIPK2 TMED3 ST8SIA2 NAV2 RIT1 TAF3 SPON1 COA8 SMC5 SHISAL2A RPS3A NHSL1 FBXL17 DAD1 FEZ1 KARS1 LRRC8C GPAM UNG TPT1 HS6ST2 GOT1 RPS23 PPHLN1 CHMP7 NMRK1 PSME3IP1 TARDBP SRP19 SF3B3 TPX2 SMC1B NUBPL ENO1 SCFD1 CHUK ING5 MPZL3 CCND2 BIRC6 NEXN SLC16A9 INCENP PPP1R2 SF3A1 GPS1 CCDC92 TSPAN14 BMS1 NAP1L4 PLS3 PIGK TMEM161B SLC39A9 NDUFAF2 CLDN1 NEK6 NUDT12 LHFPL2 MCRIP1 SLC39A6 PAIP1 YWHAE MPHOSPH6 DNAJA4 PCGF3 RRP12 HSD17B12 CCNH DAP3 TBC1D2 ZBTB38 TUBGCP3 UHRF1 SCOC COX7C NWD2 BIVM IL6R PDCL GADD45B ISOC1 ARID5B MTPN ERP44 VOPP1 FECH PITX2 FSCN1 TMC1 SHTN1 RNF13 UBXN7 NPM3 KLHL24 MSH2 EMB LRPPRC NEGR1 ANKRD44 ERRFI1 ADK IBTK MAFK ARB2A FEN1 SMARCA2 MTMR6 CTSZ NEDD4L BEND7 UBQLN1 ORC5 IDUA KDM4C ANP32E DCTN3 THAP5 WNK2 CAPRIN1 HSDL2 RBM12 NUP58 ACSS2 RUVBL2 TARS1 SPOPL TFAM ZNF622 SLBP SSBP2 RBBP5 MEIS2 MAP1B ERLIN1 SLC43A2 MRPS30 ACTA1 E2F8 MRPL50 NASP RGP1 AIG1 POLR1E DCP2 IGFBP2 CCNG1 MMS19 SPSB1 PFDN2 CREB3L2 LIFR NAT10 SEC11A TMSB15B CSNK1D NUP42 PAFAH1B1 CD81 ZNF608 PFN2 KCTD8 CAND1 CPEB1 SP8 COPZ1 AIFM1 NANS MT-ND1 GDF3 ANKRD17 SPARC NPEPPS MORC2 RBM26 UNC45A LSM5 ADGRG6 NPR2 LYSMD2 BRWD1 TMEM131L MARCKS SERINC5 ID3 CPLANE1 NELFA BLCAP BAZ1B CETN3 RFX3 POLK RWDD3 MRPS23 KCNJ2 NPR3 TBL3 UTP11 CLPTM1L ARID1B DIPK2A RAB1B ITM2A CHL1 STK31 DYM GKAP1 ATRIP NUP133 GADD45G TNFAIP1 MRPS11 SURF4 PKIB XPO7 ATP6V1A HTR7 VCP OLA1 ANAPC7 TRAF3 SUMO1 UBE2R2 C1GALT1 RPL3 ISOC2 MYH10 BRCA2 XRCC4 RPGR RPL22L1 RNLS ARSB PDE7A H3-5 TRMT61B ZCCHC9 GLRX2 BAMBI OAT COMMD10

Column: mmc2.xlsx-Male_vs_Female_E8-Table_S1_Significant_DEGs_identified_by_direct_comparison_between_the_male_and_female_PGCs_of_chickens_at_E2_5_E6_and_E8
Caption: Supplementary data 2
Genes (1966): ATP6V0A2 DNAJC5 HLF TMX4 EIF2AK3 ABHD17B CNR1 TTC39A NDUFAF2 UBR7 EIF4EBP1 SNX1 ERRFI1 CSE1L PTTG2 ZHX2 COL1A1 DHODH SLC25A1 MFN1 SRP19 CGRRF1 HNRNPR WBP1 KGD4 PPIE BNIP3L KLHL2 PTPN21 NAA20 ERMN DHFR NUP93 RRM2 PSMD6 UBE2R2 FN1 RPRM PAK1 FANCL DNAJC15 PIWIL1 HTR1B AGXT2 SYNGR1 CECR2 SEC11C MTMR10 RICTOR UBXN7 TOLLIP MAPRE2 MCFD2 TUBB2B SRSF7 CLDN1 HMGCR HIVEP1 TUBGCP5 IRAK1BP1 SSBP2 SNAP29 DNAJC9 WWC3 KCNV1 NAP1L1 TMEM231 RBM46 SLC25A4 CORO1C TRAF3 IL17RD TFAP2A PHC1 OLFM1 PPARA GLDC R3HDM2 CDC27 IGF1R RAD54B RFC3 PIK3C3 GOLGA7 EIF4G2 PRR14L ARL14EP DRG2 WDR76 NKX6-1 PPHLN1 CYP1B1 IDH1 ALCAM LGMN PDCD6IP SIRT6 XPO1 NIT2 ITPK1 LIN7C MOXD1 EPB41L4A RARB TLCD1 SLC37A4 SPRY2 WDR91 SHISA2 CCT5 SOX1 CCDC90B POT1 TUBB CCPG1 PTCH1 XRCC5 LAMB1 MTG1 CDC42BPB KATNAL1 HEMK2 UQCRC1 DNAJB6 IGF2 ERCC8 RUNX1T1 EVC WASL ABL2 TLN2 TIMM44 DNAJA1 SRBD1 UBE2T HNRNPD ZNF704 CCNDBP1 SULT1B1 HSDL1 VAMP3 NCKAP1 HNRNPAB TRIM71 NUF2 OGA NOP56 USP45 FSD1 ZNF622 MTREX TXNRD1 LIN28A RNF20 TGFB1 CNOT7 MRPL28 WWP1 RPL8 IFT80 PARP16 KIF27 TNPO1 GPBP1L1 FKBP3 VMA21 ELL HACD3 DTWD2 ZNF106 FNTA USP5 ARL13B CRACD MAD1L1 TAFA1 VPS26B MIMS2 KIF21A CLTA MARCHF6 ROPN1L SAP30 DUSP4 PSMD12 NAA40 TSPAN3 PLOD1 MYT1 MCC LAP3 PHAX PRPSAP2 MCM5 ZNF318 GNB1 SERINC1 FUBP3 APEH ECI2 ACAA2 FANCC EDEM1 DCBLD2 INTS13 GABPB2 SNX24 NTMT1 RHOA HSPA9 B3GNT5 HEXB TCF24 ATG4C PRRC2C SPHKAP TAX1BP3 RCOR3 SLC4A7 KIF1B BRD2 DCAF12L2 CARNMT1 BAG1 FKTN ZNF462 NARF SLC30A5 WDR77 PSMB7 OPRM1 CERS6 SEC61G DNAI1 MCM6 AP2S1 FLRT3 RNF170 CDC37L1 UTP15 TENT2 BSG MORC4 BABAM2 AAGAB KCNAB1 FABP3 ARPC3 HMGN4 FBXO4 ARHGAP21 TAF1C PPAT NELFCD KYNU IGF2BP3 ZBTB41 SPPL2A MTHFSD PSMD14 METTL5 ANKRD46 CCT8 RELL1 CSTF1 ID4 KICS2 RARS2 PIGC AP2M1 SLC11A2 DBI API5 CCNB1 ERLEC1 AP3B1 SLC17A5 CBLN2 REEP5 NEDD8 ORC6 DACH1 TNFRSF9 SETD5 PGD CNTN4 CIB4 SLC25A25 CHM HS2ST1 PUS7L CCDC112 ARB2A ARFGEF1 KLF6 STX3 PPM1D RNF213 FOXG1 ARRDC4 GLS2 TIMM8A STK24 IQGAP2 SUMO3 JADE2 PPP2R2D UBE4B RSBN1L HSPA5 AGO3 ZNF512 CSTF2 SACS TRIM24 CD82 FARSA HAUS6 SPTLC1 NDUFS4 GOLGB1 SMIM15 SUB1 DUSP23 NUP85 STRADA XPA NRG4 PSMD9 ARID5B MAP2K1 MTPN NUP107 PALM2AKAP2 RNH1 KMT2C RAB34 MRPS22 H3-5 NETO2 GXYLT1 PHKG1 LIN28B R3HDM1 TTC33 PLOD2 SF3B3 PDCL DUSP6 ELK3 MANBA TSLIG3A DPH5 TJP2 MCCC2 ECRG4 HABP4 MCUR1 FDPS YIPF4 TTK PGAM1 DLX2 MBTD1 RBM14 PEF1 BCL2 ADCYAP1R1 NOA1 AFDN SEC62 MRPS30 ELP1 H1-8 ADAM12 CDKN1B OAZ1 TLE4 ECHS1 MAFG SRRM1 SAMHD1 FAM135A CLNS1A TMED2 RALGPS2 ATP8A1 PDCD4 ROCK2 CLN6 PDIA6 MAP2K6 RET EPB41 DNAJC3 SMC2 ARRDC3 RPL5 NT5C2 HSPA2 ARHGEF9 ANAPC16 SLC2A14 DHCR24 DPYSL3 BICD2 GFOD2 ADI1 PLAC8 FAHD2A SRSF11 DAP3 TTC4 VANGL1 NUB1 COMMD1 DLL1 NECTIN3 DMXL1 CLPTM1L SAR1B ID2 IRF6 COL5A1 TRMT61B SIGMAR1 NKX6-2 HTR7 IL6ST MRPL34 MRPL12 RFC5 PM20D1 AP1B1 LARS1 TUT4 SPTSSB FBF1 TUBA1B ATP1A1 NUP133 TXNDC15 DAD1 CIAO1 FER FOXRED2 ZWILCH YEATS4 IGFBP2 SRSF3 MAN2A1 PECR CRYZL1 SLC25A17 PDE10A DTD2 STOML2 DDX4 MAST4 PSMD1 YWHAZ SHLD3 SVIL PRIMPOL TTLL7 ME1 CSDE1 TRAPPC13 MAP1S ATP1B1 CDK7 CA9 SKI PTPRD KPNB1 CBLN1 TMOD1 G6PC3 BTBD1 TSN WDR3 SLC18B1 NPTX2 TKT OAT SLC47A1 OTX2 YTHDC2 CEP120 MAP2 WDCP CTXN2 MCRS1 TTC27 BHLHE22 NDUFS8 GFRA1 HIF1AN IFT81 UBE2D1 MTSS1 SREK1IP1 YWHAH VTN SMC6 BEND5 CST3 AIG1 ITSN1 PDE6D PDAP1 ARPP21 MLX TEAD1 SAE1 GATAD1 AFTPH SLC16A9 FERMT1 NPR2 NPY2R ENTREP1 EIF3L HDHD2 CSRP1 NFX1 SEMA5A MCM10 MEMO1 RPL6 CCND1 MTCL2 IDUA NUDT5 CBX2 DUS1L VILL LHFPL2 CUL4A EFNA5 ANO3 DEGS1 NFU1 BCAP29 UCHL3 PDK1 ATPAF1 PFKP MEA1 YAF2 TPM4 UBTF RPL10A TMEM181 CENPS RAN NDUFAF6 TMPO ACTR10 DAAM1 FNBP1L BTBD10 SEPTIN2 NUDCD3 NECTIN1 IFNAR2 TMEM161B ISCA1 FGD5 HDLBP TRIM59 TUT7 LARP4 SOX3 BCAS2 ENC1 PTBP3 SARNP SNRPA1 ADK UBE2I RCBTB1 ABCB8 PCNA KMT2E JPH1 PTCD3 MBNL1 PLIN2 TEKT1 MKNK1 RTF2 MAGI1 EPHX2 IPO11 ASB3 TTLL12 RAI14 PEBP1 SKIL RACK1 RNPEP H2AJ UBE2F DAP CYB5R5 SCCPDH DNMT1 SMC5 NUTF2 PPIP5K2 FKBP4 HSPA4 ING5 CTDP1 CHMP1B TP53INP1 COX19 EFNB2 DGKQ TMEM38B TANK SLC16A7 NUDT2 MAPKAPK3 NUDT12 SEMA6A PUM3 FOXN2 DMD PAIP1 MYO9B BMI1 MST1R VDAC3 DRG1 PSMA5 DUT RPL32 COL13A1 MGAT3 MED14 KCNK5 RDX HNRNPU UNG SNX2 GPAT2 NCBP1 WDHD1 ANKRD39 FLAD1 CYRIA SRSF1 BPNT2 ACAT2 AMFR RPL9 GRB2 EPHA5 BICD1 CDKL2 BBS7 SNRPF RASGRF2 WDR36 TNNC1 SPOPL ALG12 RBM22 LMBRD2 SMC1B KDM4C SLC6A2 ATOSA GAPDH PIN1 HMCES RAP1GDS1 ACTA1 PFN4 SIRT5 RCL1 DCP2 KRAS ARX NOTCH1 SRSF2 YY2 TKFC GADD45A SLC25A36 HSPE1 DNAAF4 OLA1 FUS ARHGDIA EXD1 CTTN CALCA POLK NAXE TMEM128 MVD PHF21A PLCG1 CAST COX7C BBX GALNT7 ATP5F1B ZCCHC7 HNRNPA0 FEM1C SQLE NFIL3 PUM2 PNPLA3 STOM PTCD2 MCM2 NHERF1 ITGB1 SLC38A9 PLPP1 LIMD2 ARHGAP17 FEN1 NUDT21 HMGB1 ABCA2 CDC42SE2 TCOF1 DLL4 LRIG3 ELMOD1 SMDT1 LYRM7 LITAF CLCN6 NXNL2 RFC2 PSME3 ATP5PD GSTO2 U2AF1 IFT52 HSPD1 RAB1B NPTN COQ6 LYSMD2 CKAP4 EIF3F UBE2D2 PSMG4 MARCKS RPIA FMR1 RMI2 SLC66A2 UBAP2 IMMP1L STAU2 POLR2C CHMP7 NOL9 CCDC125 PPP4R3B SET FBXO15 KIAA0232 MFAP3 ESCO1 GADD45G CPPED1 MTMR2 PBRM1 ATP5MJ ZDHHC21 ESRRG CENPK DDX18 PCBP2 DDX51 ARHGEF28 COX5B VLDLR BLOC1S6 RABEPK CCDC77 SSRP1 TXN ASPH EMILIN2 MRTFA UNC80 KIF5C LIMS1 BCL11A SLC38A2 SEMA3A BCHE ROCK1 BAZ1B HEXIM1 ZFHX3 IFT46 VBP1 RASEF LAMA1 RNF38 GSN NUDT1 POLR1E ADAM10 RNF8 PPP2CA AK6 PPIL2 ARL6IP1 SGTB CSAD MYCBP2 GJA1 MAFK SRFBP1 ZEB2 UQCR10 CPEB1 THOC5 ALG5 PSMF1 EIF4ENIF1 KIT TMEM175 EEF1A1 SLC35B3 BRPF3 NSA2 UBQLN1 NOL7 TMEM60 COMMD3 RAB11FIP1 RANGAP1 AK2 ITFG1 TPM2 FAM184B CROT SLC16A1 TP53RK LRRC71 COQ3 CNTLN COPB2 RAP1B CTSV ATP5F1C NUBPL HELZ PDIA5 MRPL17 SNAP23 CPLANE1 SETX SMURF1 CALM2 NFIA MT-CO2 TNRC6C ILF2 NEK4 MRM1 DCTD RPS28 MTURN PLK2 NRIP1 ARL1 ATP5MK SMPDL3A CDC42BPA CNTRL PELO TRIM23 HSD17B4 POP5 MRPL50 NUP88 SPSB1 SREK1 IGF2R PIK3R1 BPGM ZBTB35 PAIP2B VDAC2 AKIRIN2 CCNJ FOCAD PSMD3 SKIC3 ARHGEF39 FANCD2 BIVM AACS PTGES3L RPL7 TYSND1 CXXC5 CREB1 NME5 TRABD2B POLR2B PSMC5 RHOQ HMG20A IARS2 ACP2 C5 PPDPF IMPA1 ENPP2 TBCA SMAD1 GRHPR COLEC12 NKX2-3 YIPF5 MOCS2 EIF4A2 GXYLT2 SEMA4D ERMP1 TST B4GALT1 KARS1 KBTBD8 MDGA1 RPL23 CPQ CKS1B EPM2A YME1L1 AMACR LYSMD3 PTGR1 MTFP1 FEM1B SNX5 CBX1 GBA2 COMMD4 SH2D6 VIM FBXW2 PDZD2 SNRPD2 TAF5L MSL3 TM2D2 KIAA1143 MVB12A FGFR2 EIF2S1 ATE1 SPON1 UGT8 LARP1 GORASP1 KIF24 UQCRC2 SPAG16 TAX1BP1 ANK2 HMGN1 NKD1 PSMD10 ARL5B SMS NMS SERBP1 CTPS2 RNASEK UBE2A ZC3HAV1 THBS4 RPLP0 FBXO9 LRRC40 BTG2 RUNX2 EOMES LMO1 KIF2A TNFRSF21 ESRP2 MT-ATP6 PRPF19 UBE2J1 VPS33B CACNA2D1 DTX3L PSMB2 MIPEP ADD1 TSPAN12 SCD5 H3-3B YBX3 DPYS MAP3K1 CAAP1 SAT1 HPS1 DNAJC1 COQ9 TMEM254 KIF3A IFT74 PLCE1 LUC7L2 UBE2S UTRN S100A11 MAP3K7 EHHADH MLLT10 PIP4K2A BNIP3 MESD TSTD2 MFSD11 MAF CACNB4 PHPT1 ACO1 SUMO2 IRF7 LMBR1 ANP32E CASK POLD3 MARVELD2 NUP62 TOB2 AAAS USH1C PDXDC1 CAPZA2 SALL4 SMARCC1 COMMD10 AK3 CDCA3 SLC12A4 SPRED1 YWHAE GLCCI1 COMMD9 SNX30 PRUNE1 GATA5 ECPAS TMOD2 TOX3 ATP6V1H SCNN1A ABCC4 ENDOG MOGAT1 SFRP1 SOS2 ERCC6L2 TRMT10A AKR1B1 PELI3 GPAT3 DGUOK PHF3 DNAJC18 CDC6 DOCK2 ATP5ME EIF4EBP2 BRCA2 PDE5A ATP5F1D NTRK3 HNRNPH3 PCDHGC3 BRINP1 CHD7 ATXN10 MRPS35 PCYT2 IGFBP4 ZYX MCM8 URI1 ARFGAP1 QNG1 HDGFL2 SLC25A34 ZNF518B TSPAN15 STAG2 SERPINF1 TNFSF10 GRIN3A UFSP2 GIT1 DDX54 FAM162A TMEM59 RNASEH1 OTUD7A C9orf85 TANGO2 MSRA SH3KBP1 SEPTIN9 ITM2A NDUFS3 NCS1 TOMM7 MT-CO3 RWDD3 COPS7A CPN1 ADGRG6 GSR BDP1 UHMK1 LRPPRC OSTF1 VPS13A PLEKHA3 ARF1 CCDC171 RIPK1 SLC25A20 PCSK5 DENND1B MSRB1 NSMCE2 TRIAP1 CTSZ RAD21 FABP5 MYLK HOOK3 DNAJC28 PSMD2 CHMP2A ARL6IP5 NCOA4 HES1 PRTG RNPS1 TMEM14A MXD4 TMEM167A ZFAND3 WBP1L GLI2 FAT1 RAD23B AS3MT SEMA3F TPRG1L MRPL3 RIF1 RAB33B TARS1 SLC23A2 AGTR1 ENHO AKT2 AKAP17A MON2 RPL37 FAM169A CACNG5 MYO5A GINS1 FBXO22 COTL1 SKAP1 GPC4 BLCAP LYPLAL1 ID1 NTPCR OSBPL9 DHRS3 ATOH8 SMOC1 SLBP PPP2R5A MYB ICOSLG NDUFA10 MRPS10 B2M PPT1 MFSD1 FDX1 PON1 EFTUD2 DACH2 SBDS TMEM123 NFKBIB FMN1 PDGFA NSUN4 ENKUR NUP210 TRA2B DARS1 IPO7 GNPDA1 CREBRF COPS8 BRD3 FRMD3 ARF4 LRP1B UQCRQ LRRC42 CALML4 AIDA CCDC88C MYO1E RHOU VPS29 ESF1 HENMT1 PLCXD3 ERCC6L NANOS1 TMEM106B MTMR8 CKMT1B PIGK EPS15 FERMT2 EMC2 PRKAA1 SRSF5 RASA2 CSTB C10orf88 NAA25 GATA2 PTAR1 TPP2 PSMC6 OLFML3 ABCC1 IER3IP1 SNX9 GRAMD2A MTAP ACOT12 EIF1AX GPAM MAPDA COBL ECD DSEL PPIA TBC1D2 CENPH ITGB5 XRN2 ETFDH TEN1 SLC12A2 B3GALNT2 NSFL1C KIAA1549L VPS26A RABEP1 VCAN CTH LTBP1 PABPN1L RAE1 SSBP4 ARL2BP MIF4GD VCP ACADL NKAIN3 MRPS9 BCS1L ORAI1 PITX2 PMEPA1 ATP6V0C ARFIP1 MRPS23 RASGEF1A TRIP11 PRUNE2 PLPBP CTPS1 ITGB3BP FAM168A PSIP1 ALDH3A2 ATP5PF PACSIN2 TRA2A BLOC1S2 HPF1 NAA35 MANEA ASCC1 HOMER1 ANKRA2 DST ZC3H15 ANO5 MRPS24 PAM ETV5 ALDOC SGCZ GTPBP4 CHMP4B BRIP1 FTH1 NIPAL1 PSMA4 NEGR1 ACSS2 JAK2 NEFL FIBIN TPD52L2 RSPO3 PIN4 NREP EEFSEC PDE3A SPOCK1 FAM174A SRPK2 PSTK ADAMTS9 PSMD4 HNRNPM UBE2G1 NLN TPI1 PFN2 FKBP11 CPE GPM6B VPS4B PRELID3B TUBA1A GPATCH11 MSX1 DRAP1 PRXL2C CSRP2 UNC13B UHRF2 KAT2A EMB MRPS26 WNK2 INIP PLAA BZW2 EBF2 PARK7 RERE TSPAN14 HAT1 SFXN1 MTSS2 WBP4 POLE4 MTRF1 YPEL5 MACROH2A2 CERT1 GOT1 ELOVL5 NMI NET1 SMU1 WDR5B TMEM223 POLR1D RPP25L LRRN4 CCT6A TMEFF2 LSM5 NR1H3 PIP5K1B TLE5 H2AZ1 ATG4A WDR70 NUCKS1 ING1 HECW2 CPNE1 MVB12B MAP1A RBM3 TFDP2 CHIC2 TMSB15B SLC35A1 POLG2 TIMP3 EEF2 CNIH1 CD99 TDRD5 CAMK4 RNF13 PINX1 TCF3 SERINC5 RAD17 MLF2 PLCL1 ABCD3 GSTA2 CWC22 SALL1 TWF1 TSPAN13 GNE CCNG1 CCNH MEIS2 TMA16 TCP1 NEDD4L POU2F1 NPR3 RPL11 AP3S1 DNAJC17 EXOSC2 NCBP2 GPS1 NUDT16L1 ATP6V1C1 SNX32 SYT1 SUSD1 PARP9 MGST3 RIOK2 PFDN2 TRAPPC4 MGMT RAX CBR4 MCEE GNAQ CCT7 MIF EIF4E3 GNPDA2 COMMD8 CMPK1 CTNNB1 TTC39B MRPL21 ABHD13 JMJD1C MACIR ZIC5 PRP4K EEIG1 HTRA1 TICRR FKBP14 TIMM17B PDS5B ATP6AP1 SLF1 PSMA1 CCNYL1 BSPRY RNASET2 ELF2 ZNF362 CRIPT ATP6V1G1 NANS ARSK CFC1 RUVBL2 NNT LHCGR UTP11 CORO7 ATP7A CSNK1E TRAPPC3 MRPS27 NACA MELK ECI1 SOX21 SLC34A2 GRAMD2B SASS6 NARS1 SPINK4 DNAJC7 METTL6 KDSR ASAP2 PPP1CB MTHFR APOOL SEC61A1 SIKE1 USP44 SMAD5 SFR1 RGP1 NWD2 YWHAB EBNA1BP2 ISOC1 PSMB4 MTX3 ELMO1 TMCC1 TP53I11 ERLIN1 NADK2 EIF3H RMI1 TUBD1 LCA5L ATIC KDM1A PIGBOS1 IMPDH2 EVL RPL35 MPHOSPH6 LTA4H OSBPL5 FABP7 MYL3 DNAJC19 CBX3 CGNL1 MGME1 SPATS2L MRPS6 UBL7 LIFR PISD PRXL2A ECHDC2 DHRS11 GNG2 CDC34 LMAN1L ADAMTS12 INPP5A CLTCL1 BCL7B DDX24 ARHGEF12 C9orf72 ALDH7A1 SUN1 RPAIN FDFT1 EXT2 KIAA1328 KLHDC2 ZIC2 JARID2 PPIC SNRNP25 MRPL57 STRN SLC6A6 LMO7 CREB3 MZT1 NCAPG RGS7BP CEP350 MT-ND6 DMRT1 JMY PHF20 DYNC1LI2 ZFP64 UFM1 RAD51B TSPAN1 TMEM115 PRPF39 NENF AGTPBP1 NAPG PRRC1 NDRG1 SLC25A3 MAEA BBOX1 RBP5 MRGBP CUL5 LAMP1 TRABD2A ST3GAL6 KIAA1671 MPDZ RAB35 BUB3 ZNF326 GDF3 MICOS13 CDK2AP2 ST6GALNAC5 CCNI PDHB APTX MARCHF3 FBN1 COPS4 UBLCP1 LNPEP RBM43 TMEM165 RNF5 ASCL1 IDNK PGGT1B RAD23A EDARADD RPL17 CCNG2 LCLAT1 PNLDC1 COPS5 HIPK3 TMEM131L SEPTIN10 HHIP DNAJB14 MRAS HIC2 RPA1 WDR53 CAB39 RFX3 PSMC2 MMD RGS3 EIF3G CTSD F2RL1 AUH SNCAIP SCN3B CDK2 BRD10 MOB4 SECISBP2 MDK LDHA SNRPD3 MRPL37 ADRM1 WDR44 FECH RPL24 TEX12 DND1 FILIP1 TLN1 GMNN NAP1L4 TMEM150C GEMIN8 BBS5 FXN RFXAP VPS13C SKP2 RPS23 PPP1R2 CHMP1A UBE2Q1 UBL3 GPATCH1 KIF26B ATP5PB NELFB RNF19A BLTP1 PSMD7 RGN CDCA7L COA8 CNN3 BLOC1S4 SVIP C4BPA NIT1 DYNLL2 OARD1 IPO5 DPM1 OSBPL8 S1PR3 CAND1 SRD5A2 XPR1 ORC4 TNRC6A HK1 GTF3C5 MRPL46 MCL1 MICAL3 BTG1 ACO2 TPGS2 SLC25A5 GOLIM4 BLVRA DNAAF6 ATG12 SIPA1L1 PHB1 HAUS1 GALNT3 GABRB2 ARHGAP8 CCDC186 TDRD7 ACTB GKAP1 CHUK ATG10 DCLK3 SLC44A1 RAP1GAP2 CDK6 KCTD10 MED18 PSMD13 RALB CTBP1 RTN4IP1 RAD1 CISD1 GOLGA3 CSNK2A2 TTC8 DYNC1H1 IRX3 DNAJC10 DNMT3B NANOG E2F4 TMC1 NPEPPS ZNF451 RPLP1 EPDR1 TMEM267 ATP1B3 PSME3IP1 IFT22 ALG2 GMPS MBLAC2 TBL3 CYP39A1 TMED7 WDR41 HINT2 ZNF608 RC3H1 ATP6AP2 RPS6 SLC4A3 CUL3 TFAP2C SCAMP1 PLEKHA5 TNFAIP8 RNASEH2B UHRF1 ZNG1A SLC36A1 TNIP2 UMPS CALR FOS AGK MED27 ACAD9 LY6E PIGF SEC61B PRKCD PPP2R3C DECR1 CPNE2 CETN3 CDS2 SDHAF2 CRHR2 MPPE1 DENR GPX1 ADAMTS19 TARS3 C5orf34 APP ATP23 PCGF3 PTGER4 DYM ARIH1 NME2 P4HA1 PLCB1 ZC3H8 NASP EIF4A3 JAKMIP2 NMD3 EIF2D TSHZ3 TP63 KALRN NUP155 RUVBL1 CARMIL1 BEND7 FBXL3 PNRC2 CHODL MRPL54 MSH3 SNAI1 CIAO2A CXCR4 NUMB USP16 DCPH1 ZFAND5 HERC1 ANAPC4 TCF12 RIMOC1 SCP2 PPWD1 FAAP24 RBSN ARHGEF6 INAFM2 WAPL EIF3I MRPS28 KANK1 VPS50 PDS5A CDC16 BCLAF3 HNRNPA1 TTYH3 CCT4 GINM1 HSDL2 COX14 ARID4B SPC25 CETN2 CMSS1 MAPK3 CIRSR YES1 HIBCH EIF2B1 TMEM171 DHX29 NOL8 MAPK8 NR3C2 NONO ST6GALNAC4 ANKMY2 NDUFS2 LPAR2 SOX14 BRIX1 FGF12 NSDHL ZAR1L SH3PXD2A SMARCA2 NMRK1 MASP2 PRDM8 RASGEF1B SH3GL2 ZCCHC9 MRPL43 TOMM40L C1orf21 ACTR3 TSC22D1 STARD4 SDHC TRPM7 DCTN3 STXBP6 PDE3B MIER1 TMEM87A MARK3 WDR72 GNG10 MDM2 TRIM63 CD164 METAP2 BZW1 COG7 PCBD1 FBXL17 CWC27 NECAP1 KCNJ2 ARFGEF2 CKB LURAP1L AJAP1 CASP3 HDGFL3 EIF3D PTGES3 CLGN ZNF518A ENO1
